Source: Rummagene, which extracts columns of genes from supplementary tables. Genes are given as human symbols even where the study used another organism, and not in the table's order.

Genes (21): TLR9 PIK3CD NFKB1 F5 AIRE CR2 ICOS MTHFR RAD50 CD86 PRKCD IRF2BP2 IFT140 SMC3 CD19 TRNT1 CREBBP IFIH1 UNG NFKB2 CTLA4
Column: v1.xml-Table_2-Unnamed_0

Paper: PMC13592379
